Paper: PMC13334660
Gene lists read by software from the paper's tables and supplementary files (Rummagene). Names were converted to human gene symbols, whatever the organism studied; row order is not kept.

Column: ADVS-13-e19151-s001.pdf-8-Unnamed_20; ADVS-9999-e19151-s002.pdf-8-Unnamed_20
Genes (11): ARAF, MAP2K1, MAP3K8, MAPK3, NRG1, PTK2B, RAF1, RASEF, RASGRF1, RASGRP3, RRAS

Column: ADVS-13-e19151-s002.docx-1-Gene; ADVS-9999-e19151-s001.docx-1-Gene
Genes (40): ABCA3, ACTA2, BPIFB1, CAV1, CCND1, CD44, CEACAM6, COL1A1, CXCL8, ERBB4, EREG, HBEGF, IL11, IL1RN, KDR, KRT13, KRT16, KRT17, KRT5, LAMP3, MKI67, MMP1, MMP3, MUC1, NGFR, NOTCH1, NOTCH3, NRG1, RASA4, SCGB1A1, SCGB3A2, SFTPB, SFTPC, SMAD3, SOX2, TGFA, TGFB1, TP63, TSPAN8, VIM
